Gene lists read by software from the paper's tables and supplementary files (Rummagene). Names were converted to human gene symbols, whatever the organism studied; row order is not kept.

Genes (7): ALOX15, CD163, CD80, CXCL10, CXCL9, GAPDH, MRC1
Column: cancers-17-00491.nxml-Table_1-Gene_Name

Paper: PMC11815735
